Paper: PMC10544695
Source: Rummagene, which extracts columns of genes from supplementary tables. Genes are given as human symbols even where the study used another organism, and not in the table's order.

Column: v319.xml--Gene
Genes (6): ATP7A, LAMA2, NPC1, RPS6KC1, SHPK, SYNE1
